Gene lists read by software from the paper's tables and supplementary files (Rummagene). Names were converted to human gene symbols, whatever the organism studied; row order is not kept.

Genes (40): AICDA, BAX, BCL2, BCL2L1, BCL6, CD19, CD22, CD274, CD3D, CD3E, CD70, CD79B, CD86, CD8A, CD8B, CXCL10, EBF1, FCER2, FOXP1, GAPDH, GZMA, ICAM1, IFNG, IL10, IL2, IL6, IRF1, IRF4, MCL1, MS4A1, PAX5, PDCD1LG2, PRDM1, RPLP0, SPIB, STAT1, TNF, TNFRSF13C, TNFRSF17, TNFSF4
Column: 41375_2026_3016_MOESM1_ESM.docx-5-Gene

Genes (29): AICDA, BAX, BCL2, BCL6, CD19, CD22, CD274, CD70, CD79B, CD86, CXCL10, EBF1, FCER2, FOXP1, GAPDH, ICAM1, IL10, IL2, IL6, IRF1, MCL1, PAX5, PDCD1LG2, PRDM1, RPLP0, SPIB, STAT1, TNFRSF13C, TNFRSF17
Column: 41375_2026_3016_MOESM1_ESM.docx-5-Protein

Paper: PMC13506339
